Paper: PMC10055394 (part 1 of 2)
Source: Rummagene, which extracts columns of genes from supplementary tables. Genes are given as human symbols even where the study used another organism, and not in the table's order.

Column: media-1.xlsx-6_DGAC_scRNA-seq-Unnamed_1
Genes (100): AQP5, ENC1, REG4, FTH1, CDK6, MT-ND4, FGFR2, IGFBP2, SULT1C2, RPS12, TFF3, WFDC2, S100A6, AKR1C3, CTSE, VMP1, PHGR1, FAM221A, TPPP3, TMC5, MYO6, CXCL3, TM4SF1, CST3, PIGR, LYZ, CRIP1, TFF1, FABP1, HES1, MT-CO1, GAPDH, CD9, HSPA1A, GOLM1, MDK, MT-ND3, FAM133B, ADH1C, ELF3, MET, ZG16B, KRT19, H1-0, FTL, HSPA1B, MT-ND5, TM4SF20, AGR3, GSTM3, ADIRF, TSPAN8, MT-CO2, LAPTM4A, FCGBP, CAV2, WDR11, CD24, MSLN, LGMN, CEACAM5, FABP5, GATAD1, IDH1, TRIM31, ONECUT2, HSPB1, CENPV, ARL14, IGF2BP3, RNASE1, CLDN4, IFI27, CEACAM6, SDC1, PGC, SOX4, DMBT1, ANXA10, H1-2, ANXA13, SPINK1, MUC1, MT-CYB, ANPEP, IFITM3, AGR2, ALDH3A1, CA2, SEC61G, KRT18, KRT7, GAL, GSTP1, TFF2, MUC3A, AKR1B10, CLDN18, CAPZA2, OLFM4

Column: media-1.xlsx-6_DGAC_scRNA-seq-Unnamed_2
Genes (98): LBR, ONECUT2, UBXN11, CENPF, UBE2S, FABP5, CCDC18, MT1X, SLFN13, CXCL2, HES1, FCGBP, NDE1, AGR3, CDCA7L, S100A6, SDC1, PTTG1, HMGB2, CKB, H1-3, GSTP1, ADIRF, H1-4, MT-ND4, RPS29, IGF2BP3, UBE2C, CENPV, MUC1, MT-ND6, CDK5RAP2, ATAD5, H2BC9, SPINK1, LYZ, MPHOSPH9, AGO2, STMN1, TOP2A, AGR2, TFF3, RIF1, CASP14, DMBT1, H4C3, ELF3, MT-CO1, CST3, GOLM1, HSPA1A, CEP78, PSIP1, KRI1, TFF1, CRIP1, MIS18BP1, CTCF, FGFR2, GPSM2, CKS1B, CTSE, ASCL2, DCLRE1C, KRT18, CCNB1, GAPDH, FAM111A, ID3, ANPEP, SULT1C2, SEC61G, PDS5B, ENC1, RTKN2, GSTM3, PIF1, RRM2, CDKN2D, NUPR1, TACC3, KIF20B, MT-ND5, CKS2, IER5L, CA2, TBC1D31, MT-CYB, H1-0, CD24, CDC20, ACTB, HSPA1B, CDK1, CXCL3, MESP1, MT-CO2, HMGB3

Column: media-1.xlsx-6_DGAC_scRNA-seq-Unnamed_3
Genes (86): CPSF6, MT-CO2, MT-CYB, CPS1, MYO6, ZNF292, CLDN4, TMC5, PCSK7, VMP1, ELF3, TTC24, GOLGA8A, RICTOR, TMEM44, DLG1, CYP3A5, RNF175, SOX4, H2BC21, FRYL, FRS2, NKTR, LSG1, FAM221A, OGT, TSPAN8, PAK2, RSRP1, PNRC1, TRIM31, PCYT1A, MUC13, NHLRC3, ZBTB20, CD24, GDF15, RPS4Y1, ONECUT2, TNK2, TNFAIP2, VEGFA, MT-ND3, MT-ND4, ARHGAP26, SPINK1, LCN2, ANKIB1, ENC1, HMBOX1, CDK6, CCT2, KANSL1, UBXN7, TFF2, ANKRD36C, NCBP2, KRT73, ACAP2, ORM1, NFKBIZ, ATP13A3, VPS13A, MDM2, FCGBP, GATAD1, PHIP, ADAM28, SYT8, IL32, MUC20, MUC3A, ZNF791, MT-CO1, CLDN5, MSLN, KMT2E, SENP5, ARID1B, AKAP13, PIGR, ANO9, SSTR3, FLT4, RNF168, DYRK2

Column: media-1.xlsx-6_DGAC_scRNA-seq-Unnamed_4
Genes (91): IL2, HLA-DRB1, PRF1, NCOR2, CXCR4, ZMAT4, ALOX5AP, CD3D, GOLGA8M, TUBA1A, CST7, TREML1, FCGR3A, HCLS1, CCL4, FGFBP2, ITGB2, HGF, GZMB, CUX2, CD3E, FOLR3, MS4A14, MYO1F, GMFG, CD1A, NKG7, ELANE, LCK, GIMAP7, HOPX, GPSM3, LSP1, CXCR1, KLRD1, CD48, ARHGDIB, CD247, FPR2, HLA-DPB1, VIM, EVL, LCP1, GNLY, KLRB1, BIN2, VENTX, S100A4, APOBEC3G, GLIPR2, LAPTM5, RNASE3, CD2, ASGR2, MCEMP1, CCL5, SPARCL1, CTSW, CLEC4D, EVI2B, LGALS1, GYPC, PPP1R17, GZMM, HLA-DPA1, SRGN, HLA-C, WIPF1, LINGO2, FCER1G, RAC2, HLA-DRA, ADAMDEC1, GZMA, GZMH, SLC46A2, IFITM1, TYROBP, EMP3, CLEC2B, HCST, PTPRC, DEFB4A, LIMD2, CD52, CORO1A, SERPINB10, CD37, CD53, IL27, TSC22D3

Column: media-1.xlsx-6_DGAC_scRNA-seq-Unnamed_5
Genes (95): PRF1, TUBB2B, FGFBP2, ITM2C, HLA-F, CD52, NKG7, CXCR3, PSMB9, APOBEC3G, STK17A, GZMM, CD3G, PPP2R5C, CLEC2B, FGF20, CST7, VIM, GZMA, EMP3, RPL21, HLA-DRB1, CCL4L2, RPS27, CMC1, MYO1F, CORO1A, MT2A, LAG3, LSP1, LAPTM5, CCL4, KLRK1, EVL, HOPX, LGALS1, KLRG1, CD74, S100A4, LYAR, BMP5, RASAL3, HLA-B, CD6, KLRD1, TXNIP, LCK, TSC22D3, MATK, SAMD3, HCST, CTSW, B2M, C6orf15, GMFG, FGF19, CD2, KRTAP2-3, NCOR2, CD8A, TBC1D10C, CD3E, RPS4Y1, ID2, HLA-DPA1, GZMK, GLIPR2, EOMES, FYN, CD8B, RPS29, LIME1, HLA-DPB1, ZNF683, CXCR4, PLD5, TMSB4X, CD3D, GZMH, IFNG, CHST12, CCL5, ITM2A, SPRR2D, HLA-C, GNLY, GZMB, LCP1, IL32, ANXA1, PTPRC, SRGN, CRIP1, ARHGDIB, FCRL6

Column: media-1.xlsx-6_DGAC_scRNA-seq-Unnamed_6
Genes (93): C4B, TRAT1, MYC, TSHZ2, GMFG, DUOXA2, BMP5, NCCRP1, PLD5, S100A7, LEF1, HLA-C, NKAIN4, CD6, LEPROTL1, NPPB, PCDHA12, OR6A2, AQP3, TUBB2B, ARL6IP5, CD48, TCF7, FGF19, ACAP1, SELL, GPR183, TRADD, IL32, CD2, PIM1, NFKBIA, SOCS3, JUN, C6orf15, AKAP12, CD27, CORO1A, GIMAP7, ZFP36L2, RCAN3, ARID5B, S1PR4, IFITM1, TNFRSF25, PNRC1, SPRR2A, CD3D, GPSM3, CD3G, BIRC3, LBP, PIM2, VIM, FLT3LG, S100A4, ARHGDIB, ANKRD1, CD3E, MAL, ARHGAP15, EDN2, CD5, GKN1, KRT79, GIMAP5, JUNB, LAT, SLC2A3, LTB, FGF20, FGB, KRTAP2-3, GIMAP4, CCR7, PCDHGC3, LCK, PBXIP1, GKN2, NCOR2, CST1, STING1, TXNIP, TSC22D3, MMP10, CD40LG, B2M, CD69, GPR171, SPOCK2, IL7R, DUOX2, PIK3IP1

Column: media-1.xlsx-6_DGAC_scRNA-seq-Unnamed_7
Genes (84): CLEC2D, DGKA, ZFP36L2, MT-ND3, IL7R, ITK, LUC7L3, THEM4, NCOR2, TNFRSF25, BCL11B, TXNIP, ZDHHC19, LTB, CD3D, TRAF3IP3, MT-CO2, PIK3IP1, FLT3LG, NCOR1, CAMK4, TTC19, DMBT1, MT-CO1, SYNE2, NTS, GIPC3, CRYGN, GPR155, ARID5B, ACAP1, MAL, CD69, MYC, FST, CELF2, PGC, CD2, DTX1, MMP7, FLT4, ARHGAP15, CXCR4, STK4, GPR171, AAK1, CD3E, TSHZ2, TESPA1, SLC38A11, STMN3, NEFL, TCF7, COL19A1, CD44, NKTR, ZAP70, TCL1B, IKZF1, AQP5, SELL, STAT4, SPOCK2, MYO1F, ADH1C, LAT, CENPV, RIC3, MUC6, LEF1, PTPRC, GOLGA8B, PDE3B, ALDH3A1, RORA, EVL, CCR7, MT-CYB, LY6D, LRRN3, ANKRD44, GPR82, ODF2L, SLC6A19

Column: media-1.xlsx-6_DGAC_scRNA-seq-Unnamed_8
Genes (99): HSPB1, MDK, PDZK1IP1, TRIM31, MUC20, HPGD, WFDC2, MUC1, AKR1C3, HLA-B, COXFA4L3, LAMC2, H2AC6, SLPI, LAMB3, KRT17, DUSP1, TM4SF4, GSTP1, APOL1, CEACAM6, TFF2, TSPAN8, RAMP1, TMC5, MT-ND3, KRT7, SYTL2, MUC13, RNASE1, MT-ND4, MYO6, ANXA10, DUOX2, CFB, GDF15, TES, ACHE, SOCS3, MT-CYB, FTL, ASS1, RIOK3, AGR2, TFF3, H1-2, ISG15, PHGR1, CTSE, H1-0, MUC3A, TFF1, CEACAM5, PLAC8, TIMP2, SPINK1, CEACAM1, SYT8, CXCL17, IFI27, CD9, S100A6, CDHR2, PRAP1, ELF3, PLAUR, CLDN18, EPS8L1, IL32, TACSTD2, IGFBP2, TM4SF1, CYP3A5, PSAP, DUOXA2, SOX4, ARL14, LCN2, FTH1, MSLN, CTSB, KRT18, GOLM1, COL6A1, AGR3, CD24, BBC3, TIMP1, KRT19, RPS12, KLK11, CD55, KLK8, CLDN4, PSCA, CST3, LYZ, ATF3, B2M

Column: media-1.xlsx-6_DGAC_scRNA-seq-Unnamed_9
Genes (98): NCR3, KLRC3, GZMH, TUBB2B, SH2D1B, CHST12, ALOX5AP, IL2RG, SRGN, RAC2, TYROBP, RPL21, HCST, ARHGDIB, IGFBP7, FGR, KLRD1, XCL2, KLRK1, MAPK1, LSP1, CLIC3, GNLY, CORO1A, DDIT4, AOAH, PYHIN1, CCL5, BIN2, GZMB, IL2RB, WIPF1, TGFB1, ITGB2, CMC1, ID2, GLIPR2, TXK, EVL, FCGR3A, TBC1D10C, BMP5, TXNIP, XCL1, LCP1, RASSF1, CD7, TNFRSF18, FCRL6, FMNL1, HLA-C, FGFBP2, DOK2, MATK, CD53, CTSW, B2M, APOBEC3G, SUN2, PLAC8, SPON2, IFITM1, HLA-F, RPS29, TSC22D3, KLRB1, CD247, HOPX, LIMD2, LAT2, SAMD3, RPL34, CLEC2B, RPS27A, RPS27, CCL3, STK17A, TMIGD2, FCER1G, MYO1F, C1orf21, GMFG, PIP4K2A, IFITM2, CD300A, KLRC1, CST7, CCL4, PRF1, KLRF1, HLA-B, ACAP1, RPS3A, KRTAP2-3, PTGDR, NKG7, GZMM, GZMA

Column: media-1.xlsx-6_DGAC_scRNA-seq-Unnamed_10
Genes (94): CITED2, DUSP4, FGF12, GAPDH, LRRC15, CLIC3, CST6, HILPDA, CASP14, BAZ1A, MUC5B, NUCB2, BAG3, IRF9, LRRC26, INSR, SNCG, VAMP5, CRABP2, MESP1, BAMBI, MT-ND4, RPL34, ZNF75A, BEX4, HMGB3, CAMK1D, CSF3R, KRT19, SYNGR1, CLDN3, BPIFB1, GADD45B, IFITM3, PTMS, GSTM3, TFF3, NUPR2, RPS29, APOD, MT-CO2, NUPR1, SNAP47, CRACR2B, MT1F, ELF3, HES4, RGS10, SERHL2, RPS6, KRT81, YPEL3, MT-ND5, TFF1, SLCO3A1, GATA3, MXD4, HSPB1, RGS4, ID2, S100A1, RGS16, MT-CYB, DEGS1, ECM1, IFI6, UCP2, GAMT, A1BG, TACSTD2, MT-CO1, MUC1, CST3, NPW, BNIP3, SMARCA2, CA5B, KRT18, CD24, ISG15, ADIRF, MUCL1, ANKRD30A, SEC61G, TFAP2B, CALML5, ASCL2, CRABP1, LGALS8, KRT7, DBP, ZG16B, AGR2, ATP6V0E2

Column: media-1.xlsx-6_DGAC_scRNA-seq-Unnamed_11
Genes (99): CEBPB, SRGN, S100A8, GLUL, LY86, MS4A7, HLA-DRB1, GLIPR1, NCF2, HCK, VCAN, BCL2A1, HLA-DPA1, FTH1, ARRB2, CTSB, LAPTM5, STXBP2, EMP3, CD53, GMFG, CD163, LRRC25, LY96, TYMP, CSF1R, CFD, RNF130, IFITM2, VSIG4, B2M, FCER1G, LTA4H, RGS2, CST3, ACTB, C1orf162, CFP, HCLS1, SLC11A1, IFI30, HLA-DRA, TIMP1, HLA-DQB1, LGALS1, KCTD12, MAFB, DUSP1, MS4A6A, CORO1A, LCP1, CD36, ITGB2, AP1S2, FCGR2A, SAMHD1, CPVL, RNASE6, CYBB, AIF1, CTSL, CD74, S100A4, HCST, FPR1, TYROBP, S100A9, FTL, CD68, FCN1, MEF2C, EVI2B, LST1, NAMPT, ARHGDIB, TMSB4X, CD86, HLA-DQA1, SPI1, ZEB2, CD14, VIM, LYZ, LSP1, SERPINA1, FCGR1A, NPC2, FGL2, PSAP, CTSS, IFITM3, HLA-DPB1, HLA-DMA, MNDA, CSTA, HLA-DMB, CLEC7A, TNFSF13B, TGFBI

Column: media-1.xlsx-6_DGAC_scRNA-seq-Unnamed_12
Genes (70): GZMA, FGFBP2, PNMA3, NKG7, TNNT3, PNMA5, SRGN, DDIT4L, KIR3DL1, CDHR1, CD2, HEATR9, CXCR4, ADGRG3, GZMH, KLRC4, FCRL6, CLEC4D, SLCO4C1, ECSCR, KRT72, HCST, KLRD1, HLA-B, GZMB, GOLGA8M, SIAH3, NEFM, PZP, PVRIG, CYP4F22, CST7, PTPRC, TCL1B, MYO1F, PRF1, IL2, LCN10, IL5RA, CD52, KLRB1, CCL4, PIK3R6, MS4A14, B2M, C4orf50, CCL5, FCGR3B, SLC4A10, PDZD4, KIR2DL1, MLC1, VENTX, RGPD3, KLRK1, UNC45B, CXCR1, TXNIP, CTSW, GML, GRAPL, LINGO2, HSF5, TYROBP, RNASE3, EVL, ZMAT4, TMEM244, KRT73, GNLY

Column: media-1.xlsx-6_DGAC_scRNA-seq-Unnamed_13
Genes (99): HES1, H2BC21, MT-ND6, MYC, LAPTM4A, CENPV, HSPA1A, H2AC6, MT-CO2, HSPB1, MDK, ZG16B, H2BC15, NXF1, TSPAN8, C1orf52, FTL, SOX4, TACC3, CST3, KIF20B, H2BC9, IER5L, ANXA10, KRT19, DNAJB1, GPSM2, MT-ND5, MT-CYB, CKB, H4C5, H1-0, HMGB2, MUC1, PCF11, BAG3, CENPF, RPS12, CCNB1, AGR3, ZFAND2A, SBNO1, CA2, CTSE, PGC, AKR1B10, PTMS, LYZ, ELF3, HMGB3, TOP2A, C1orf174, GSTP1, H1-2, CD24, UBE2S, LBR, GOLM1, NCBP2, HSPA1B, TFF3, ENC1, NTS, CKS1B, PTTG1, GAPDH, ZNF830, MMP1, CPSF6, FABP5, GSTM3, CKS2, ID2, FTH1, KRT18, REG1A, TXNDC5, IDH1, FAM133B, REG4, UBE2C, CCT2, TFF1, BEX5, NAA15, CDC20, SDC1, GOLGA4, SEC61G, SLC6A19, S100A6, MT-ND4, ANPEP, ADIRF, HEXIM1, MT-CO1, STMN1, ID3, AGR2

Column: media-1.xlsx-6_DGAC_scRNA-seq-Unnamed_14
Genes (100): ANPEP, KRTAP2-3, CTSE, PTTG1, TM4SF4, KRT19, KRT6A, RRM2, IGFBP6, UBE2S, STMN1, TSPAN8, CAV1, AGR2, FTH1, AGR3, SPINK1, CAPZA2, TOP2A, ANXA13, PTGR1, AREG, TPM2, TFF3, PHLDA1, KLK8, CXCL1, PPP1R14A, TFF2, ID3, BAG2, GSTM3, KRT18, KRT7, LCN2, ANXA10, KLK6, FABP5, G0S2, HSPB1, PRAP1, DKK1, AKR1C3, GAPDH, SDC1, AKR1B10, AKAP12, CA2, MSLN, FTL, CALB1, HMGB2, HMGB3, TUBB3, S100A2, CDK1, RP1, TM4SF1, MMP7, CCNB1, REG4, FCGBP, CKS2, CDH16, KRTAP3-1, IFI27, CCT2, NOS2, RBP1, ALDH3A1, PIGR, TES, AKR1C1, LY6D, FABP1, ADH1C, TFF1, CKB, APIP, RGS5, UBE2C, S100A6, ORM1, CAV2, GSTP1, HPGD, CDC20, CD24, CD9, AKR1C2, CXCL3, MDK, GAL, H1-2, MT1E, LYZ, CENPV, CKS1B, CXCL5, ADIRF

Column: media-1.xlsx-6_DGAC_scRNA-seq-Unnamed_15
Genes (94): TUBB3, CST3, HES4, EGR1, TMC6, KRT7, ST3GAL1, COL19A1, PRSS1, CTSE, RRM2, LAMB3, KLHL34, KLHL42, NEFM, IFI30, DUSP2, PSAPL1, CMAS, VMP1, TIMP2, GAPDH, LYZ, TFF1, HPGD, PRAP1, RAMP1, AGR2, KRAS, H1-2, TANGO6, IFI27, LAMA3, LCN10, CYTH1, ANKRD36C, TM4SF1, NPW, SOX4, PLAUR, GAL, AKR1C2, CD24, KRT1, SOCS3, RPS12, TMSB4X, CLDN18, PSCA, FABP5, RGS5, IGFBP2, SLPI, GSTM3, MSMB, PSAP, SPINK1, TSPAN8, RPS4Y1, CDO1, WNT7A, LAMC2, PRSS2, TCL1B, SLC5A5, ANXA10, CCK, APOA1, CD55, KLK8, GDF15, S100A6, GSTP1, DNAJB1, ADAM28, CLEC17A, NEFL, TPM2, MUC1, PHLDA1, BMAL2, CDHR2, AKR1C3, KLK7, MFGE8, KRT19, ISG15, ZDHHC19, TIMP1, CXCR5, DUSP4, MDK, FTL, APOA2

Column: media-1.xlsx-6_DGAC_scRNA-seq-Unnamed_16
Genes (99): PTGIS, COL6A1, FSTL1, CD200, TUBA1A, FLNA, LXN, NUCB2, ALDH1A3, C1S, COL6A2, PDPN, COL3A1, CFB, IGFBP6, RARRES2, DAB2, LGALS1, MT2A, HEG1, CALD1, FN1, LOX, GAS1, COL1A1, AXL, CEBPB, DES, CCDC80, BCAT1, THY1, SLC39A8, PTGER3, TIMP1, SERPINE1, SPARC, CRYAB, EMP3, CFH, PLAT, COL5A2, PRG4, TIMP2, FLNC, TNXB, COL1A2, UPK3B, CALB2, COL5A1, VIM, PMP22, RAMP1, SERPING1, MYL9, LUM, SLPI, PTGDS, FBLN1, MYLK, SERPINB2, RBMS1, MT1M, PRSS23, IGFBP7, NNMT, KLK11, CD248, MGP, AQP1, PLA2G2A, IL1R1, EGFL6, IL6ST, AEBP1, COL8A1, NPC2, DMKN, EFEMP1, PTMS, IGFBP4, TPM2, MAF, VCAM1, GYPC, OSR1, FLRT2, HSPB7, C3, IFITM2, RARRES1, C1R, ID4, SOD2, MT1E, DCN, PAPPA, HP, IFITM3, ARID5B

Column: media-1.xlsx-6_DGAC_scRNA-seq-Unnamed_17
Genes (84): FBLL1, CST1, ACTBL2, LBP, HLA-DMB, EDN2, BANK1, TCL1A, ADAM28, SLC30A10, NCCRP1, UPK2, HLA-DPA1, ANKRD1, DCC, RPL21, HLA-DRA, CD22, MEF2C, HLA-DPB1, VPREB3, HLA-DQA1, TNFRSF13C, IRF8, EXD1, HAS2, MS4A1, LTB, BLK, BMP5, FCRLA, CD74, PCDHA12, GPR173, KCNMB2, EVC, HLA-DQB1, GPR20, CD52, CD37, NPPB, GNG7, AFF3, HLA-DOB, NPY, CXCR4, HVCN1, ORAI2, PCDH12, PPM1E, SPRR2A, POU2F2, LAPTM5, HLA-DMA, KRT79, LRIT3, C4B, RCSD1, RBM20, PADI1, NCF1, BCL11A, BIRC3, SNX2, ARHGAP24, PRTG, MMP10, OR6A2, FCMR, GPR78, PCDHGC3, SPIB, CD79A, CD79B, STC2, TAC3, FCER2, P2RX5, LY86, FGF1, S100A7, HLA-DRB1, NKAIN4, CD19

Column: media-1.xlsx-6_DGAC_scRNA-seq-Unnamed_18
Genes (74): PLA2G2A, RPS4Y1, PI3, CEACAM6, UNC45B, TFF3, GATAD1, SMCHD1, DTX1, CDK6, DUSP4, CD24, KRT19, RNMT, CDCA7L, IFI27, MT-CO1, GML, KRT73, ANKIB1, KRIT1, FAM133B, COXFA4L3, SDC1, CRIP1, ELF3, NCBP2, MT1X, HSPA1A, CALB1, DPEP3, APOL1, TIMP1, ERRFI1, GAPDH, S100A6, CLDN4, CAV1, CLDN5, CUX2, PEX1, SULT1C2, GOLGA8A, CAV2, KRT18, PHGR1, LAPTM4A, VEGFA, IGFBP3, FTL, TMSB4X, FLT4, AGR3, PLAT, WFDC2, TPPP3, RPS6, CXCL5, CAPZA2, SSTR3, ANKRD36C, VMP1, RNF175, HEXIM1, PM20D1, IGF1R, GIPC3, ASB15, LRRC28, TTC24, MET, SYNM, REG4, CRYGN

Column: media-1.xlsx-6_DGAC_scRNA-seq-Unnamed_19
Genes (88): GYPC, SLAMF7, HSH2D, CFLAR, CCDC50, HCST, EMP3, GMFG, CPNE5, TNFRSF13B, ZBP1, EVI2B, LGALS1, EIF1AY, NXPE3, CYTIP, CCDC69, CD180, P2RX5, ITM2C, ADAM19, BASP1, LIME1, BTK, ARID3A, MZB1, SLC2A5, GPX7, FCRL5, LY96, MEI1, IFI27L2, ITGA4, PIM2, CHST12, LIMD2, CD79A, TRAF3IP3, AQP3, LILRB4, NCF1, TMEM156, CD19, EAF2, CORO1A, CCDC180, RNASE6, SRGN, PNOC, PRDM1, TP53INP1, HLA-C, ICAM3, DERL3, HERPUD1, HLA-B, S1PR4, RPL21, MEF2C, TXNDC5, HCLS1, TNFRSF17, CD52, TCF4, LSP1, CD48, ITGB7, ANXA6, KLF13, B2M, CD27, PALM2AKAP2, CD74, FKBP11, CCR10, ENTPD1, JCHAIN, RAC2, GLRX, SEC11C, GNG7, EDEM1, CD38, BLK, VIM, ARHGDIB, CD79B, IRF4

Column: media-1.xlsx-6_DGAC_scRNA-seq-Unnamed_20
Genes (63): LYAR, GRAPL, CXCR5, KRT73, GML, KRT72, DPEP3, RASGRF2, GLB1L3, KLHL34, UNC45B, LGALS1, NCOR2, CELA1, SELL, ACTB, TTC24, HEMGN, OCM, KRT1, IL32, MET, ANXA1, LCN10, CD3E, DMKN, CDHR1, CAV2, RGPD3, AREG, ANKRD55, CUBN, GAL, LTB, TPO, CCR7, RNF175, TES, AKAP12, NEFM, STMN3, REDIC1, RBP1, SKAP1, NELL2, PHLDA1, IL7R, HPGD, TENM1, PRCD, SSTR3, HSF5, LCK, CLEC17A, TUBB3, CLDN5, GIPC3, TGFBI, MAL, GREM2, SNRPN, ASB15, CAPZA2

Column: media-1.xlsx-6_DGAC_scRNA-seq-Unnamed_21
Genes (99): IL32, CLEC2D, S1PR4, CD3G, CNN2, CD8A, HLA-DPA1, FNBP1, LGALS1, KLRK1, ICAM3, CD8B, ACAP1, CD48, ANXA6, HLA-C, SRGN, BIN2, S100A4, NKG7, LAPTM5, MRPL10, GMFG, CD74, GIMAP4, LIME1, MSN, CD2, CCL5, MT2A, PPP2R5C, HLA-DPB1, MT1F, ACTB, IL2RG, ZAP70, ARRB2, LCP1, PPP1R18, GAPDH, RCSD1, TMSB4X, RAC2, CD52, ITGA4, CD27, LYAR, PRKCH, IFI27L2, RGS10, SUN2, EMB, ARHGDIB, TBC1D10C, LAT, CORO1A, ITGB7, HCST, MYO1G, EVL, HLA-DRB1, CD3E, ADA, CXCR3, STK17A, PSMB9, HLA-B, WAS, EMP3, VIM, SIT1, LSP1, MYO1F, HCLS1, LCK, HMGB2, HLA-DRA, ELOVL5, PTPRC, CLEC2B, MAP4K1, UCP2, CD7, CLIC3, CD3D, WIPF1, NCOR2, B2M, CD53, RNASEH2B, TGFB1, GYPC, LIMD2, FYN, CD37, GBP2, TRAF3IP3, SUSD3, GPSM3

Column: media-1.xlsx-6_DGAC_scRNA-seq-Unnamed_22
Genes (93): SPINK1, PSAP, GSTP1, MDK, LAMB3, MT1F, CDK5RAP3, SLC5A5, CST3, CYTH1, OLFM4, CD24, PRAP1, MT1H, CLEC17A, RRM2, LUC7L3, PRSS2, TFF1, NPW, SLPI, DGKZ, S100A6, SKIL, KRT18, POC5, H1-2, MT-CO1, EPS8L1, MUC5AC, MT-CYB, LYZ, BPIFB1, IGFBP2, RAMP1, TPPP3, KRT73, CRIP1, TIMP1, TCL1B, MT2A, FLT4, ISG15, RAD9A, HES1, HMGB2, APOA1, H4C3, CKS2, TMC5, SULT1C2, CDHR2, ZDHHC19, ANXA10, CA2, KLK10, FTL, MT-ND4, UBE2S, H1-0, POLK, CTSB, LCN2, MFGE8, KRT7, NEFM, CLDN4, NHLRC3, VMP1, MT1X, ENC1, MSMB, CLDN18, MT-CO2, EGR1, MT1G, RPS12, UBE2C, GAPDH, PPP1R14A, KLF2, UNC13D, MYO15B, AGR2, MT1E, FTH1, IFI27L2, CD9, LAMA3, IFI27, CTSE, HES4, PSCA

Column: media-1.xlsx-6_DGAC_scRNA-seq-Unnamed_23
Genes (97): MAP1A, SELL, MS4A6A, JCHAIN, CYTH4, HLA-DPA1, PPP1R14A, IGFLR1, PRKCB, STMN1, SP110, ZFAT, TGFBI, CCDC50, CLEC4C, LRRC26, CHD9, IRF7, BCL11A, NOS2, ITM2C, IL3RA, FCER1G, HLA-DMA, NPC2, MPEG1, CYB561A3, CD68, CTSS, IFI44L, TNFSF13B, HLA-DMB, MX1, IRF8, RGS1, LILRB4, LY96, TYROBP, KRTAP2-3, FTH1, MEF2C, JAML, CD37, CCDC88A, PLEK, CST3, CXCR3, SEC61G, DNASE1L3, MZB1, SPIB, PLD4, SRGN, GAPT, CLN8, HERPUD1, PSAP, HLA-DRB1, HLA-DPB1, RAC2, LILRA4, TPM2, DERL3, LAMP5, CSF2RA, RNF130, HLA-DQA1, SAMHD1, TCF4, GZMB, NCF1, CLIC3, PTGDS, ALOX5AP, SLC15A4, AP1S2, PHACTR1, CD4, HLA-B, HLA-DRA, CSF2RB, CTSB, DCK, PTPRE, RUNX2, GNG7, UCP2, SERPINF1, RNASE6, PTCRA, PLAC8, CD36, SCT, HLA-DQB1, CD74, LGMN, LSP1

Column: media-1.xlsx-6_DGAC_scRNA-seq-Unnamed_24
Genes (90): GKN1, TUBB2B, RBM20, HAS2, KLK6, PAEP, HAS1, PRR9, CRTAC1, BMP5, UCHL1, PLD5, GRIK2, NOS2, ACTBL2, VTN, C11orf96, DNER, OLFML3, PCDHGC3, SFRP4, AKAP12, KRT23, PCDHGA7, HSD3B1, PCDHA12, THY1, NPY, SMTNL2, NNMT, BDKRB1, PCOLCE2, MMP10, SAA2, MAB21L2, GPR173, PADI1, TWIST2, PTPRN, BTBD17, PTGFR, SPRR3, DPYS, SPRR2D, RBP1, AOC3, C6orf15, MMP12, EREG, C4B, SCG2, TCEAL7, OLFML1, CHST1, GDF5, TIMP3, STC2, TFPI2, IGFBP1, CST1, LHX9, GPR78, DSG1, FDCSP, PLAU, CXCL14, FGF20, KLK5, SPARCL1, NPPB, NCCRP1, KRTAP3-1, NOTUM, SPRR2F, KRT79, S100A7, OR6A2, SPRR2A, KRTAP2-3, FGF19, FGB, DEFB4A, FGF1, PRTG, RRAD, CALB1, KRT6A, UPK2, FAP, ANKRD1

Column: media-1.xlsx-6_DGAC_scRNA-seq-Unnamed_25
Genes (86): STRC, ALPL, LHX4, EXD1, SPRR3, CAPN14, PI15, MMP9, NCCRP1, DCC, NKAIN4, C6orf15, C4B, LBP, EDN2, CST1, KCNK3, CXCL10, MT-CYB, KRTAP2-3, LRIT3, PGA5, PANX2, RBM20, TAC3, SPRR2A, PCDHA12, RNF112, MMP10, DSG1, FGF1, EMILIN3, MT-CO2, PRTG, KRT79, PCDHGB7, GKN2, TMPRSS11E, SPRR1B, ADCY10, CYP27C1, TUBB2B, FGB, NAT16, GPR20, PCDHGC3, OR6A2, GKN1, SULT4A1, PTGFR, FBLL1, GPR78, NPPB, ANKRD1, PPM1E, IL32, NPY, ART5, GPR173, SLC30A10, MT-CO1, PAEP, ACTBL2, WSCD1, FGG, UPK2, CRYBA2, SPMIP5, S100A7, PCDH12, RASD2, KCNE4, ASCL1, MT-ND4, PADI1, CFAP206, SHBG, CCL22, BMP5, EVC, PCDHGA7, HAS2, PLD5, CASKIN1, SFRP4, DLX1

Column: media-1.xlsx-7_DGAC_epithelial_scRNA-seq-Unnamed_1
Genes (98): BIRC5, NUP107, ATAD5, PTTG1, GAL, ANXA10, CXCL3, MIS18BP1, TUBA1B, CCDC14, FTL, STMN1, SNRNP200, MT-CYB, SDC1, IER3, LMF2, CXCL2, RRM2, LBR, TESC, GOLM1, S100A6, MCM7, SULT1C2, FABP5, RPL37, TRA2B, H4C3, TACC3, MTMR4, AGR3, CD320, H1-3, ID1, VMP1, TK1, TNFRSF12A, CDK1, MED13, CENPF, H1-0, PNKP, CDC25B, RPS15A, UBALD2, CCNB1, NAP1L4, GPSM2, GSTP1, MT-ND6, ANPEP, UBE2S, CKS2, UBXN11, HNRNPL, LYZ, CRIP1, FCGBP, HSPD1, CKS1B, ANKRD11, BUB3, MT-ND5, CAPN8, H1-10, AGR2, LENG8, NSA2, MT1E, HSP90AA1, PIF1, H3-3B, CELF1, CDC20, KLF6, JUND, HMGB2, MT-ND2, ROMO1, TMC5, NFATC2IP, S100A10, TOP2A, FOS, KRT18, KIF20B, ANXA2, MT-CO3, ACTG1, CTSE, KPNA2, MKI67, UBE2C, PGM2L1, SPINK1, WFDC2, FAM111A

Column: media-1.xlsx-7_DGAC_epithelial_scRNA-seq-Unnamed_2
Genes (99): LAMB3, MX2, CLDN23, S100A6, KRT17, KRT19, BBC3, SFTA2, HLA-A, WFDC2, GSTP1, TSPAN1, PDZK1IP1, MUC3A, NICOL1, MYO6, IL32, BMP2, ASS1, RHOB, YPEL5, CLDN18, ZFP36, TIMP2, LIPH, GABARAPL1, TMC5, PSCA, PNRC1, PRSS1, CFB, LMO7, HLA-E, CYP3A5, RPS27, ISG20, COL6A1, ATF3, B2M, MUC13, SOX4, TM4SF1, SOCS3, SPINK1, CTSE, APOL1, TACSTD2, ADGRF1, CLTB, JUND, DUSP1, PRSS22, ZBTB20, CTSS, KLK11, TYMP, H3-3B, ANXA2, GDF15, COXFA4L3, TNFSF10, DUOX2, RPS25, PLAC8, FTH1, RNASE1, S100P, HLA-B, SDCBP2, TIMP1, MDK, IFI27, MUC1, ACHE, LCN2, ISG15, H1-2, FTL, MUC20, CD59, VAMP8, RHOF, KLF6, RAMP1, EPS8L1, TSPAN8, CXCL17, TSC22D1, CD55, UBALD2, SORBS2, HLA-C, SLPI, SAT1, CD9, ARPC1B, HSPB1, CLDN4, PLAUR

Column: media-1.xlsx-7_DGAC_epithelial_scRNA-seq-Unnamed_3
Genes (90): OGT, TOMM7, SENP5, ORM1, NCBP2, ATP10B, FOLR1, MT-ND3, FAM3D, SLC40A1, TFF2, TRAK1, TMC5, CCT2, CDK6, ADD3, POLR2J3, ALDH1A1, PDZK1IP1, FRS2, SAT1, TPPP3, ZKSCAN1, LSG1, VEGFA, ACAP2, SPINK1, KIF13B, QTRT1, ZFP36L1, CEACAM5, LYZ, PCSK7, MT-CYB, CYP3A5, MUC20, CPS1, PAK2, AKAP9, GABRP, ONECUT2, PTGDS, MT-ND2, JUND, ENC1, HMBOX1, PCYT1A, SLC6A8, ARID1B, TNK2, CRIP1, VPS13A, GATAD1, CSAD, MUC13, RPS4Y1, MT-CO3, FCGBP, MT-ND5, FAM221A, TRIM56, TMEM44, COL27A1, ABCB1, CELF1, LENG8, STEAP2, PRKAA1, DLG1, IGF2BP3, DYRK2, TNFAIP2, MDM2, TRIM31, ANKIB1, ZFP36, RPL37, NDRG1, FOS, FTL, RAPGEF5, ATP13A3, CTSS, UBXN7, TRA2A, TFF3, VMP1, TFRC, PIGR, MUC3A

Column: media-1.xlsx-7_DGAC_epithelial_scRNA-seq-Unnamed_4
Genes (99): AGR3, GSTP1, CAV2, ANXA2, NQO1, MSLN, NDRG1, CDHR2, CD9, CDK6, CAPN8, CEACAM5, SDCBP2, TES, IGFBP4, ARPC1B, KLK8, RPL7, FTH1, CEACAM6, TM4SF4, ANXA10, TFF1, RPS25, HPGD, ADIRF, MET, SH3KBP1, IER3, IFITM3, S100A10, AKR1B10, SULT1C2, KRT18, FABP5, MT-CYB, FAM133B, TSC22D1, AHNAK2, TFF3, IL1R2, AGR2, CTSE, TIMP1, SDC1, AKR1C3, PRAP1, CDKN2A, CLU, IFI27, ID1, LMO7, S100A16, HSPA1A, RPS5, DEFB1, ACTG1, ANXA13, KRT19, CRIP1, MALL, ARL14, FABP1, ANXA1, S100A14, MT-ND2, MT-ND4L, CDHR5, CAPZA2, TSPAN1, TSPAN8, SFTA2, CLTB, FCGBP, KLK6, TMC5, FTL, CD59, MT-ND5, PLAC8, PHGR1, CLDN4, TM4SF1, COL17A1, MDK, S100A6, S100P, HSPB1, LYZ, CYP3A5, HSPD1, CDH17, CCDC88B, F3, SEC61G, MT-ND3, REG4, VSIG1, NICOL1

Column: media-1.xlsx-7_DGAC_epithelial_scRNA-seq-Unnamed_5
Genes (90): ALPP, CCL17, FGF20, FASLG, PNMA5, CD52, CSAG1, LGALS1, GNAT2, SALL2, TOX2, CRCT1, LHX9, C8orf88, RAB39B, HLA-DQA2, HSPA8, IL2RA, ISG20, TREM1, LILRB1, ARHGAP28, CPXM1, SLC12A5, EFNB3, YPEL4, IGF1, CORO1A, PGC, FGG, NCR1, LDHB, ESM1, KCNQ5, FGF19, SPRR2D, GREM2, CXCL12, TNFSF4, SPINK2, NNMT, FBN2, C5orf46, CCL5, ISM1, SPRR2A, KRT6A, LAYN, NGFR, EMP3, GNG11, CD200R1, UPK2, IFITM1, UPK1B, CD34, PLD5, KRTAP3-1, CD3D, SNRPN, IL10, MKX, DKK1, TSPAN18, KRTAP2-3, TUBB2B, SAA4, RBMS3, BMP5, NCOR2, CXCR4, S100A4, DNER, MAMDC2, CD2, TGFBI, BEX2, ADCY10, SLAMF9, RCAN2, BTLA, CYP24A1, IL18RAP, RTP5, LRRN3, BNC2, GSTM3, RBP1, TBXA2R, WNT1

Column: media-1.xlsx-7_DGAC_epithelial_scRNA-seq-Unnamed_6
Genes (90): CD3E, ODF2L, GPR171, LSP1, CD69, CLEC2D, SLC38A11, MYO1G, PTPRC, TRAF3IP3, GNLY, EVL, ITGB2, PIM1, NCOR2, PRDM1, PPP2R5C, LAT, DDX5, MT-ND2, MT-ND3, NKG7, LCK, CD3D, BIN2, GMFG, ZAP70, IKZF1, TSC22D3, GIMAP4, ANKRD12, LAPTM5, LUC7L3, HCST, CD44, CD7, ACAP1, SPOCK2, ITK, TXNIP, PTPN7, CD52, TBC1D10C, CORO1A, HLA-B, STAT4, PNISR, CXCR4, ANKRD44, LIMD2, ARHGAP30, DGKA, CCR7, SLC2A3, LTB, GIMAP5, AAK1, ITGA4, SRGN, VIM, SELL, PIK3IP1, TNFRSF25, GLIPR1, IL10RA, BTG1, IL7R, MYO1F, CD2, JCHAIN, HLA-E, STK4, CD37, DOCK8, BCL11B, CCND2, N4BP2L2, RIC3, CD53, TCF7, ARHGAP15, CCL5, CD6, ZFP36L2, GIMAP7, CELF2, RORA, NKTR, ADH1C, LY6D

Column: media-1.xlsx-7_DGAC_epithelial_scRNA-seq-Unnamed_7
Genes (95): TSPAN1, TM4SF20, LIPH, TNFRSF6B, PSCA, AKR1C3, SLC2A14, MT-ND2, SAT1, ANKRD36C, CXCL2, H3-3B, IER5L, STAT3, GOLM1, VMP1, SPINK2, ID1, CCNL1, JUND, MT-ND3, RHOF, ATP10B, GCC2, SOCS3, SARAF, PGM2L1, GLIPR1, TSPAN8, MYO6, SULT1C2, SPINK1, PTGER2, ZFP36L2, ERICH1, CXCL1, B2M, DMBT1, PCSK1N, RPL22L1, FOS, PNISR, LAPTM4A, GABRP, SLC40A1, EIF3L, HLA-A, LCN2, TM4SF1, SUSD3, CXCL5, CES1, S100A14, ZNF292, OFD1, LYZ, S100A2, TAF1D, ANPEP, CFB, NEFL, PLCG2, DUSP1, PRSS22, SPINK7, CCR2, GDF15, LY6D, SPINK5, ANXA10, SOD3, ADH1C, WFDC2, ZFP36, OLFM4, PABPC3, SOX4, CCND2, MTMR4, CXCL3, KLF6, JUN, COL6A1, ALDH3A1, TMC5, GCSAM, ASS1, DYNC2H1, EIF3E, TRIM31, MMP7, TM4SF4, CDKN1A, MT-CYB, MED13

Column: media-1.xlsx-7_DGAC_epithelial_scRNA-seq-Unnamed_8
Genes (95): CALML5, BEX4, MT-CO3, HAX1, HES4, CRABP2, ARLN, ADIRF, NUPR1, APOD, A1BG, BST2, MUCL1, MAGED2, PBX1, CEP15, TTC3, H1-10, UCP2, MT-ND5, QPRT, NME4, XBP1, ABRACL, KLHDC2, TCEAL4, IDI1, BPIFB1, DUSP4, ISG15, RGS10, GADD45B, ATP6V1G1, SPINK8, RPS15A, SLCO3A1, TRPS1, MUC1, TFAP2B, CLIC3, ROMO1, SSBP4, ASCL2, INSR, SPTSSA, BAZ1A, CRABP1, CRACR2B, ANKRD30A, NUCB2, CLDN3, HMGB3, BAMBI, TFF1, GAMT, TACSTD2, YPEL3, LY6E, GATA3, EFHD1, MESP1, ANXA6, NR2F2, IFITM3, ISG20, VAMP8, VAMP5, SMARCA2, S100A16, RGS16, FXYD5, ID2, LRBA, PTMS, SOCS2, TFF3, RGS4, NUPR2, FGF12, KRT19, LRRC26, IRF9, SEC61G, SERHL2, KRT7, CASP14, NPW, IFI6, LRRC15, CITED2, BNIP3, TOMM7, KDM5B, MUC5B, CDKN2A

Column: media-1.xlsx-7_DGAC_epithelial_scRNA-seq-Unnamed_9
Genes (87): TXNIP, BIRC3, PILRB, NKTR, CYP2W1, TRIM56, PHIP, ATP13A3, FOLR1, CPSF6, MDM4, SENP5, CELF1, ACAP2, LENG8, IL32, NCBP2, COL27A1, MSLN, ZNF791, RBM26, ARID1B, ONECUT2, STEAP2, TNK2, ANKRD36C, PCYT1A, RPS4Y1, CAPN8, LPAR6, ADD3, ZBTB20, ZRANB2, PAK2, FOXP1, FCGBP, TMEM44, CCDC144A, N4BP2L2, MUC20, DYRK2, HNRNPH1, CYP3A5, PPP1R2, AKAP9, TTC17, VMP1, ATRX, DST, LCN2, LSG1, VPS13A, QTRT1, VEGFA, RHOT2, CCNL1, UBXN7, FRS2, CDK5RAP3, ANO9, POLR2J3, MDM2, CCNL2, SAT1, PNISR, TFRC, SRSF11, WSB1, TNFAIP2, ORM1, SYT8, CCT2, RNF168, NFKBIZ, CCDC14, STX16, PIGR, ZNF292, OGT, VNN1, ASH1L, CPS1, DLG1, KMT2E, TNNI2, DDX5, TTC14

Column: media-1.xlsx-7_DGAC_epithelial_scRNA-seq-Unnamed_10
Genes (96): KRT6A, EREG, TBC1D10C, RPL21, CYP24A1, ITGB2, B2M, HLA-DPB1, TRAF3IP3, SARAF, CST7, IFITM2, LCK, CTSW, CD53, RBP1, LSP1, CD2, TMEM233, AKAP12, IL32, LTB, GZMA, HCST, TNC, LAPTM5, SPRR2D, LYAR, PTPRC, CD48, CD37, ACAP1, MYO1F, EMP3, LDHB, HLA-E, GMFG, LIMD2, ARHGEF33, TXNIP, GZMM, UPK2, VAMP2, EVI2B, KRTAP2-3, CCL5, IKZF1, HLA-C, VIM, LCP1, RPS27, NKG7, DEPDC7, CD7, GZMK, RAC2, IL7R, IL2RG, ZFP36L2, GIMAP4, CD3D, CD52, CXCR4, C6orf15, BMP5, CD3G, S100A4, GPSM3, HLA-A, MAP1B, CSF2, EDN2, BTG1, GZMH, CLEC2D, GNLY, NCOR2, CD3E, SUGCT, GIMAP7, HLA-B, TUBB2B, PRTG, CHI3L1, EVL, DDX5, STK17A, PIK3IP1, GYPC, ARHGDIB, PLD5, FGF19, FGF20, SRGN, CORO1A, TSC22D3

Column: media-1.xlsx-7_DGAC_epithelial_scRNA-seq-Unnamed_11
Genes (99): TMEM175, ACTG1, FST, FABP5, GSTM3, MT-ND5, CTSE, CD320, ALDH1A1, G0S2, XBP1, FKBP11, ZNF287, KRT18, FTH1, GRAMD1A, RPL7, VSIG1, MT1X, VCAN, HAX1, CES1, CKB, POLR3GL, ERN2, ARPC1B, BEX5, IDH1, RPS15A, REG1A, HEXB, TOMM7, ID1, ALB, MUC6, BIN1, SEC61G, HSPA5, EIF3E, NQO1, LYZ, SLC6A19, QTRT1, CXCL3, GSTK1, NSA2, SNRPN, GOLM1, ID3, FERMT3, SH2D2A, AGR2, TTC19, NCOR1, ADH1C, CAPS, MT-CO3, USP46, RAMP1, LYAR, RPL9, THBS1, TESC, CA2, IQGAP2, FTL, ANPEP, HSPB1, DMBT1, HERPUD1, RAB27A, PTP4A3, USP48, RPL37, HSP90AA1, TMC5, STMN1, RDX, S100A10, UBB, CLU, HSPA8, GSTP1, MCM7, AQP5, CENPV, MUC1, NTS, PGC, MFGE8, THEM4, GPS2, BEX2, PHGDH, PTGER2, DERL3, CLDN18, EAF2, S100P

Column: media-1.xlsx-7_DGAC_epithelial_scRNA-seq-Unnamed_12
Genes (100): CCDC18, ALDH1A1, MRPS35, MYC, SEC61G, STMN1, BEX5, TOMM7, SLC6A19, CD320, CENPV, HMGB2, HEXB, KRI1, REG1A, UBE2C, DNAJA1, AGR2, GPSM2, CDC20, TTC19, WDR74, HSPD1, LAPTM4A, H2BC11, LYAR, TRA2B, IQGAP2, TACC3, GSTM3, CKS2, GSTP1, UBB, LBR, GOLM1, NSA2, UBE2S, RPL37, ENC1, KRT18, HSPA5, IDH1, RPS5, WTAP, GRK6, HMGB3, RPL9, ACTG1, TMEM138, CTSE, CKS1B, MMP1, RPL7, PHGDH, HAX1, RDX, TOP2A, BIRC5, ID1, FTH1, USP48, CKB, KIF20B, S100A10, TESC, DNAJB6, RRM2, DMBT1, CA2, PGC, HSPB1, PTGER2, MKI67, S100P, SH2D2A, EIF3E, NCOR1, CCT2, AGR3, ALB, LYZ, FTL, CDC25B, CLU, ESF1, NQO1, PTTG1, NTS, CCNB1, CENPF, HSPA8, KPNA2, TUBA1B, MUC1, SRSF7, HSP90AA1, CCAR1, FABP5, IGF2BP3, ID3

Column: media-1.xlsx-7_DGAC_epithelial_scRNA-seq-Unnamed_13
Genes (99): FTH1, CKS1B, ACTG1, HMGB2, ORM1, MRPS35, PHLDA1, CDK1, MT1E, KLK6, GSTP1, ANXA10, CSF2, LY6D, HSPA8, HSP90AA1, FTL, TNC, KRT6A, BMP5, AKR1C2, CDC20, ALDH3A1, MAMDC2, RBM20, FABP1, KLK5, TPM2, RRM2, HPGD, BIRC5, MMP7, TUBB2B, CALB1, KRTAP3-1, KPNA2, HLA-DQA2, TGFBI, AKR1C3, TUBA1B, PLD5, RPS5, CKS2, RPL22L1, BAG2, H2BC11, VSNL1, TK1, UBE2C, NRG1, MCM7, S100A10, CD320, KRTAP2-3, AKAP12, C6orf15, FGF20, STMN1, CHI3L1, FABP5, CCNB1, MAP1B, LYZ, CYP24A1, RPL7, G0S2, RBP1, FSD1, CXCL1, CAV1, PPP1R14A, IGFBP6, CXCL5, GAL, AKR1B10, KRT18, AGR2, PRTG, HSPD1, KRT19, TSPAN8, CAPZA2, EREG, S100A6, MKX, SPRR2D, KCNQ5, LAYN, NOS2, AREG, DKK1, KRT7, S100A14, PTTG1, ANXA2, UPK2, NQO1, SUGCT, CCT2

Column: media-1.xlsx-7_DGAC_epithelial_scRNA-seq-Unnamed_14
Genes (96): HES4, BPIFB1, CDK1, NPW, TUBA1B, GAMT, A1BG, TFF1, TFAP2B, ISG20, CLIC3, PTMS, FXYD5, CEBPB, ATP6V1G1, VAMP5, IRF9, YPEL3, LY6E, CRABP2, NUPR1, IFI6, CEP15, ZNF217, TCEAL4, LRRC26, ADIRF, MUC5B, APOD, CKS1B, SSBP4, NME4, ARLN, QPRT, S100A16, PBX1, STMN1, TOP2A, HAX1, SLCO3A1, RGS10, TTC3, BUB3, KDM5B, CRACR2B, UCP2, KRT7, CLDN3, RGS4, BAZ1A, UBE2C, PLEKHH2, MUC1, BAMBI, UBE2S, CRIP1, SOCS2, FGF12, SPTSSA, H1-10, SERHL2, HMGB2, CENPF, CKS2, CDKN2A, GADD45B, CASP14, TACSTD2, NR2F2, MT-CO3, EFHD1, RGS16, IDI1, MESP1, ISG15, IFITM3, HMGB3, MIS18BP1, SMARCA2, NUCB2, SLC2A4RG, BST2, CITED2, TOMM7, VAMP8, NUPR2, ASCL2, MT-ND5, SNCG, BNIP3, ID2, CRABP1, CALML5, GATA3, RPS15A, LRRC15

Column: media-1.xlsx-7_DGAC_epithelial_scRNA-seq-Unnamed_15
Genes (94): ANKRD36C, JUN, CDCA7L, GABRP, MT1X, CSAD, CDKN2A, DUSP4, MT-CO3, ADM, VMP1, SYNM, TRABD2A, CRIP1, RPS4Y1, CALB1, PLAT, ID1, S100A6, CAV2, TTC23, PRCD, CDH17, S100A10, IGFBP3, ZFP36L1, TFF3, MALL, HEXIM1, SNRNP200, FOS, SLC20A1, SLC2A14, KRIT1, VEGFA, MT-ND2, AGR3, CAV1, RNMT, CLDN4, IFI27, CHMP1B, PI3, SDC1, LPIN2, RPL37, MSI2, LRRC28, ANKRD12, SULT1C2, PTPN2, FAM133B, BST2, APOL1, NCAM1, GOLGA8A, CDK6, CAPZA2, KIF13B, IER2, ANXA2, EIF1AY, TPPP3, GATAD1, RBM48, REG4, JUND, ATP10B, FTL, ZNF208, TOMM7, WSB1, GCC2, KRT19, SMCHD1, LAPTM4A, PHGR1, COXFA4L3, ERRFI1, NDRG1, CEACAM6, IGF1R, ITGB1, F3, MET, PLA2G2A, ACTG1, SS18, TIMP1, KRT18, CXCL5, HSPA1A, ANKIB1, PEX1
